Paper: PMC10083839
Gene lists read by software from the paper's tables and supplementary files (Rummagene). Names were converted to human gene symbols, whatever the organism studied; row order is not kept.

Column: IJBMS-26-603.nxml--Unnamed_0
Caption: the current study were designed via PrimerBank (https://pga.mgh.harvard.edu/primerbank/) (12) and sequences were listed in **Table 1**  Primers used in the current study are designed according to human gene sequencesCD68GAPDHCD80IL-10CD86CD206S100A8S100A9
Genes (8): CD68 CD80 CD86 GAPDH IL10 MRC1 S100A8 S100A9
